Gene lists read by software from the paper's tables and supplementary files (Rummagene). Names were converted to human gene symbols, whatever the organism studied; row order is not kept.

Genes (90): HSP90AB1 RACK1 TSC2 PELP1 UBE2N UBE3D UFL1 AMBRA1 ANAPC11 UBE2L3 GAPDH PHF5A MYC USP8 HGS USP5 TRIM28 SARS2 ANAPC4 UFC1 UBL5 NPRL3 VMP1 SKP1 CANX THOC5 KCTD5 DTL CDC27 RNF185 ELOA CLTCL1 PSMD6 CDC16 ATP5F1B DCAF1 MAPK1 FBXL5 NAPA SF3B3 EIF2S1 DEPDC5 AKT2 ATP6V1G1 ELOB VPS28 UBE2S FBXO11 BIRC5 LAMTOR2 PSMA2 PSMA6 DNM2 PRPF19 UBA52 PSMA7 PSMA5 PSMB5 RC3H1 MBTPS2 ATP6V0C DCAF12 MLST8 UBA2 UBA5 HSPA5 PSMA4 VPS35 NSF ATP6V1C1 ATP6V1A NPRL2 PSMB7 RBBP6 TSC1 PSMC1 UFD1 HIC2 UBE2K PSMA3 PPIL2 MED8 RHEB CPSF1 CDC23 RPTOR MTOR ATIC PSMC6 RNF113A
Column: media-3.xlsx-Sig_RNF5-UBE2D3-KO-X_GeneID

Genes (91): ATIC ATP6V1G1 TRIM28 ELOB RNF185 UBE2K DTL PSMA2 AMBRA1 ANAPC4 ATP6V0C LAMTOR2 RC3H1 ELOA MTOR RPTOR NSF CLTCL1 TSC1 UFD1 MBTPS2 UFL1 PSMB7 RHEB EIF2S1 PSMA5 PSMB5 UBE2L3 DEPDC5 VMP1 UBA2 ANAPC11 DCAF1 NAPA THOC5 PRPF19 PSMA3 RACK1 CPSF1 CANX MAPK1 PSMA6 GAPDH TSC2 UBA52 USP5 AKT2 NPRL3 KCTD5 PSMA7 MLST8 UBL5 ATP6V1A DCAF12 USP8 VPS35 UBE2S PPIL2 PHF5A FBXO11 HSP90AB1 DNM2 MED8 UBA5 HSPA5 UBE3D CDC27 PSMC6 ZNF280B PELP1 ATP6V1C1 PSMC1 RBBP6 UBE2N RNF113A BIRC5 SF3B3 VPS28 HGS PSMA4 PSMD6 UFC1 CDC23 ATP5F1B NPRL2 CDC16 FBXL5 HIC2 MYC SKP1 SARS2
Column: media-3.xlsx-Sig_RNF5-UBE2D3-KO-Symbol

Paper: PMC10515913 (part 6 of 6)
